Paper: PMC11659617
Gene lists read by software from the paper's tables and supplementary files (Rummagene). Names were converted to human gene symbols, whatever the organism studied; row order is not kept.

Column: 41514_2024_189_MOESM1_ESM.pdf-6-Unnamed_0; 41514_2024_189_MOESM1_ESM.pdf-7-Unnamed_0; 41514_2024_189_MOESM1_ESM.pdf-20-Spearman_Rho
Genes (7): CD40 CD44 CD8A GP9 ITGA5 PECAM1 SELP

Column: 41514_2024_189_MOESM1_ESM.pdf-9-EV_marker; 41514_2024_189_MOESM1_ESM.pdf-10-EV_marker; 41514_2024_189_MOESM1_ESM.pdf-11-EV_marker; 41514_2024_189_MOESM1_ESM.pdf-12-EV_marker
Genes (24): CD14 CD19 CD2 CD209 CD24 CD4 CD40 CD44 CD63 CD69 CD81 CD86 CD8A CD9 F3 GP9 ITGA5 ITGB1 MCAM NCAM1 PECAM1 PTPRC ROR1 SELP
